Paper: PMC11265163
Gene lists read by software from the paper's tables and supplementary files (Rummagene). Names were converted to human gene symbols, whatever the organism studied; row order is not kept.

Column: 13073_2024_1328_MOESM1_ESM.pdf-3-Unnamed_0
Genes (17): DDX3X KRT18 VIM RPS27A DDX3Y UBA52 PARP4 HNRNPM PHB1 PHB2 PYGB PCM1 MVP PCNT UBB UBC ACBD5

Column: 13073_2024_1328_MOESM1_ESM.pdf-4-Gene
Genes (12): ERRFI1 SHISA5 IP6K2 SYVN1 SIAH1 AP5M1 SRRM2 CERS2 DPY19L4 TMEM107 MECP2 PHKG2

Column: 13073_2024_1328_MOESM1_ESM.pdf-5-Gene
Genes (12): ACO2 FGF2 MIF4GD DCTN5 DYNC1H1 TOR2A SLC19A1 IFT27 POT1 ASB1 NGRN NEMF

Column: 13073_2024_1328_MOESM1_ESM.pdf-6-Gene
Genes (14): CHID1 ALDOC FIP1L1 CDK7 RPAIN YBEY CA12 AP2B1 KIAA1191 GNB1L C1orf52 SEC24C CHCHD7 WASHC2C

Column: 13073_2024_1328_MOESM1_ESM.pdf-7-Gene
Genes (14): INTS14 TMEM11 KIF23 NAP1L4 PAK1 RABGEF1 MRPL33 HNRNPR NCAPG2 APLP2 POGZ ANKRD11 HP1BP3 ZMYND8

Column: 13073_2024_1328_MOESM1_ESM.pdf-13-Gene
Genes (7): SEC24C ASB1 PRP4K TMEM107 MIF4GD SLC19A1 FIP1L1
